Gene lists read by software from the paper's tables and supplementary files (Rummagene). Names were converted to human gene symbols, whatever the organism studied; row order is not kept.

Genes (6): RB1 ATRX BRCA2 CDK4 NF1 TP53
Column: 41598_2022_Article_9097.nxml--B
Caption: mutations, including deletion of ATRX, mutations with corresponding loss of heterozygosity in TP53 and NF**1**  Mutual exclusivity analysis of PNKP and candidate mutations that were found in the patient’s tumor sampleBRCA2ATRXNF1RB1TP53CDK4

Paper: PMC8967877
